Paper: PMC9069737
Gene lists read by software from the paper's tables and supplementary files (Rummagene). Names were converted to human gene symbols, whatever the organism studied; row order is not kept.

Column: 13148_2022_1278_MOESM4_ESM.xlsx-Sheet1-LiT_genes
Caption: genes in a large publicly available cohort (TCGA-PRAD) between primary prostate tumors (n = **4**)  Additional file 4. Table S1: List of genes included in each state-specific AR binding gene set and fold-change in gene expression across states
Genes (184): POPDC2, ST6GALNAC4, CSRP1, CCN5, NR0B2, HSPB7, ACTA2, CA12, GDF7, FUT3, WFDC2, MECOM, DTNA, VCL, SPON1, CXCL17, MCHR1, LRRC17, PDLIM7, PAX8, ST3GAL1, PRDM11, UBXN10, EFNB1, ZNF516, SVIL, PRODH, GJC1, TWIST2, NR4A3, POU2F3, CDIN1, FUT6, TEDDM1, DENND2B, CPNE5, ASB2, GALNT9, PALLD, ITIH5, PIWIL2, PDPN, FXYD6, WNT2B, PTGS1, KBTBD13, MAP1B, PGF, ACOX2, SGCA, TMEM158, NIPAL4, PPP1R1A, TIMP3, GLIS1, GALNT6, CSPG4, KCNK10, REC8, CDHR1, ASTL, KCNK15, SNAP25, RBPMS, DDIT4, AOX1, KCNJ8, ITGB3, CAMK2G, NACAD, EMILIN3, SFTPC, RHOBTB2, KRT16, SPEG, EPHB1, KCNIP3, DEFB1, KIAA1614, PLA2G4D, ANXA6, CRABP2, KRT7, ADCY5, FAM163B, CRYGN, FOXF2, RNF112, CELSR2, TMT1B, TSPAN18, LYPD6B, FRMD3, RTP1, MAL, ESPNL, ANK2, ROR2, LYVE1, KCNB1, ADRA1B, PHLDA1, NRG1, STOX2, KLHL30, PTGIS, RSPO3, CD300LG, ADRA1A, KCNK3, RASGRF1, PLAC9, AHNAK2, MUC4, TGFB3, GPM6B, LGALS12, NELL2, CYP3A7, GJD3, RCAN2, SLC4A9, MPP2, HSD17B13, ID1, TRPM3, ADRA2B, SIK1, MYBPHL, SPARCL1, FLNC, CLCNKB, IL20, LMOD1, PRKCB, LIPE, WFDC1, KCNJ1, EPCIP, PIP5KL1, DUSP5, IRAG1, FOSL1, CHST3, TRPM5, DBNDD2, TBX4, PKD1L2, PLLP, RGS7BP, PRTFDC1, NT5C1A, SACK1A, HAS2, CELF2, NPFFR1, ADAM28, DUSP2, FAM124A, RASL12, CDH23, SLC7A5, SGK1, FHL1, PI16, NACC2, KATNAL1, CAPG, CORO1C, WSCD2, INMT, IL36R, EFEMP2, IL19, DKK3, KCNJ5, ACACB, NCS1, KCNMB1, NLRP14, TP53AIP1, ADAMTS15, SACK1C, ADCYAP1R1

Column: 13148_2022_1278_MOESM4_ESM.xlsx-Sheet1-GiT_genes
Genes (147): RAB19, KLK14, CDC20B, B3GAT1, ARMC3, SLC44A5, IL38, NKX6-1, INSM2, ARX, HES6, NPPA, HOXC6, HAO1, OR51A7, SLC23A3, E2F5, PCBP3, CPNE7, SLC22A10, RAP1GAP, KLK12, UGT2B4, NOX4, PKD1L3, CELSR3, DLX2, SLC33A2, ELAVL2, CHRNA5, HOXC9, FOXD3, CLEC18A, SLC26A6, SLC9A3, GSC, UNC5A, PPFIA2, C1QTNF9B, BUB1, HOXC13, PTP4A3, IL5RA, HS3ST4, CFAP141, EBF2, VSTM2L, TMEM89, REG4, PNLIP, NKX2-3, ADPRHL1, CCDC110, DDC, NECAB2, RAMP1, OR10G2, GTSE1, COL9A2, OR4N4, CACNA1D, DNAJC12, MIPEP, FOXN4, GJB2, SMC1B, TLCD3B, CDC45, BIRC5, SLIT1, ADCY10, OR51E2, COL10A1, SLC6A20, KIF12, SPON2, KIF20A, MNX1, AMBP, SLC24A2, ANKRD34B, CENPN, LHX2, H4C8, DNASE1L2, SPINK1, TMC5, GABRB3, SCIN, OMP, CTNND2, ROPN1, HOXC5, GJA3, ZNHIT2, GCNT1, AK5, C2CD4A, HOXC12, TMSB15A, AGMAT, GRIN3A, HOXC4, AFP, APLN, ACSM1, ETV1, POLN, CTHRC1, ZNF385B, TGM3, FEZF2, ERG, WFIKKN1, TK1, OLIG3, CDCA5, GPR160, LRFN2, CHIT1, SLC38A11, LIPF, PROC, BMP6, TM4SF20, UGT1A1, UGT2B11, KNG1, MND1, GNMT, HOXC11, SDK1, STIL, LRRC36, DLX1, OR10H1, YPEL1, RELN, TUBB2A, PHGR1, CTU1, DCDC2B, DLL3, TRIM67, GBX2, HPGD, TTLL6

Column: 13148_2022_1278_MOESM4_ESM.xlsx-Sheet1-LiM_genes
Genes (156): CYP1B1, DCHS1, NREP, CELF2, CAMK2G, ATP10D, PRICKLE2, PALLD, PKIG, CACHD1, FLRT3, C1S, MKX, ZNF655, SORBS1, MTRF1, REV1, CGNL1, SEMA6A, IFT46, CAV1, THSD4, SPON1, PAMR1, LGALS3, TACC1, PPP3CC, SETDB2, TRPM8, VCL, MSRB3, SMTN, TIMP3, ITGB3, LRCH1, KCNMA1, VGLL3, CACNB2, LPAR1, MFAP4, CREBRF, RFPL2, STARD4, RCAN1, IGFBP4, DPYSL3, PITPNB, ANO6, CLMP, PDE4D, IL6ST, TCEAL4, MFGE8, DHRS7, SLMAP, RBMS2, TMBIM1, ABCC4, RCAN2, MAP1LC3B, SERPINA3, PCOLCE2, DHRS3, ARHGEF7, TRPC4, MYH11, ZBTB38, TMTC1, NFE2L2, TACC2, MKLN1, FRMD4A, RARB, LRRC28, CAV2, GTF2F2, ZNF385D, CD69, OGN, CCDC178, BOC, STAT3, ARID5B, TGFBR2, WDR1, CREM, FILIP1L, GBP1, PTGER2, LITAF, RNF150, CSRP1, FAM107B, RBFOX2, TENM3, A2M, LATS2, NEDD9, IRAK3, TSC22D3, FAM13C, PPP1R12B, CCL2, ANO7, FAT3, ZBTB20, FAT4, GSN, BCAS1, CFDP1, MEF2A, IL33, PLCB1, PDLIM3, GBP3, MGP, FNDC3A, PRELP, PPP1R7, IRAG1, KANK2, ZFP36L1, FRMD6, OSMR, DLL1, RBMS3, WTAP, SLC1A5, NAA16, ABCA8, GBP2, CCDC80, CNN1, SOD2, SYNE1, GLIPR2, CD9, LMO3, CCN1, PROK1, PAM, MMP2, SCN7A, PARVA, EFEMP1, PRDM8, TGFB3, SACS, ACACB, TGFBR1, PHACTR2, TNC, MRGPRF, NAV2, RNF185, MALT1

Column: 13148_2022_1278_MOESM4_ESM.xlsx-Sheet1-GiM_genes
Genes (261): AGPAT3, FAM171B, HOXC4, RUVBL1, GIPC1, FIRRM, MCMDC2, SLC29A2, NOPCHAP1, APH1A, LPL, RPP40, ORC1, TOP6BL, CCNA2, SYNE4, UBL4A, MOK, NRGN, PTGES2, ZNRF2, SLC35D4, TPX2, FBXL18, ANGPT2, MKI67, CSTF2, NME1, EDARADD, QSOX2, LINGO1, CAD, RGS11, APTX, NBEAL2, PARVB, CDK2AP1, CBX1, RAB40B, PKIB, SHMT2, RCC1, TICRR, SRGAP3, ELK1, TBX15, TAF4, CENPP, SLC35F3, GATAD2A, POLE, SS18L1, SPAG5, FIBP, MARS2, ANKRD16, MTRFR, BRI3BP, RRS1, EEFSEC, GPR137C, REXO4, RHOU, BEND3, MCU, RBL1, MND1, ZNF200, STAG3, INTS5, CDC7, EARS2, UBE2S, PARPBP, FOXK2, MRM1, NOP9, NOTCH3, PDIK1L, TRAPPC9, SPRY4, IMPDH2, PCDHGC5, ZNF584, FADS3, CENPM, SPDYE3, CCDC51, EME1, PLK1, TTYH3, MRPS2, SF3A2, PPEF1, AURKA, TROAP, CDKN3, RGS3, MAD2L2, CCNB1, POLE2, MPHOSPH9, AIDA, CCDC86, DENND1A, LRR1, KALRN, PIR, TRAF7, ZNF695, SLC39A3, NME2, TRIM25, ARHGAP39, GGH, CFAP20DC, DNAJC22, HBA1, SLC25A39, CENPI, MTX1, KIF4A, IFT56, PEG10, MAU2, ZNF622, ZNF285, IRAK1, NVL, MTHFD1, YY2, SGPP2, RPL38, VAT1, NTM, DDX49, CA2, ABCC11, WDR53, LRSAM1, STYXL1, UCK1, LMNB1, CCSAP, CD276, SPDL1, SLC35A2, FASTKD4, DDX55, AIMP2, RIMKLA, GLE1, TIMM8A, CEP41, TUBB3, SLC39A11, APOO, VAV2, ZP3, POLE3, NPLOC4, STX3, SLX9, NUSAP1, RPS19, ADAM12, ATRIP, NETO2, CYFIP2, IRF5, H3C14, NCAPH, BUB1B, H3C15, HBA2, SF3B4, CDC25C, RDM1, CKS2, RAB11FIP3, POLA2, ECE2, DPH2, ITGA10, PRRT3, DYNLT2B, SUV39H1, VCF1, SLC44A5, PYGO2, MRPL15, THEM4, CCDC142, TOR3A, DNAAF2, FANCB, GRB14, ZHX3, KIF18A, DSN1, CCDC18, CCNB2, DHRS11, KPNA2, DUSP4, CDPF1, TRIM48, SPATA31G1, NME1-NME2, HMMR, WASF1, IKBKG, TMSB10, MRPL28, ECT2, MDGA2, CDCA4, DENND4B, PPFIA2, RBM15B, ARHGDIG, TTYH2, RNASEH2A, BOLA1, ELOVL6, TRIM14, EEPD1, NPRL3, COXFA4L2, PGAM5, NEK2, HSPD1, ANKRD52, DHX37, PPP1R35, NKIRAS2, SSTR1, CLPB, OIP5, UQCC5, CPOX, RAD51AP1, GTSE1, THBS3, CD36, UBFD1, WDR25, LAGE3, NLRX1, PTPRO, PCNA, MEST, B4GALT2, C6orf136, AK5, PLEKHJ1, CDCA2, SLC5A6, UNC119, SCGN, KSR2
